Gene lists read by software from the paper's tables and supplementary files (Rummagene). Names were converted to human gene symbols, whatever the organism studied; row order is not kept.

Genes (8): ACACB, AMMECR1L, CFAP99, FMNL2, PLA2G4E, PRG3, PTPRF, SLC22A14
Column: 401_2022_Article_2431.nxml--Gene
Caption: (FDR) adjusted p value of 0.05 using the adaptive gene-environment interaction (aGE) test (Table **2**)  Gene-CVRF score interaction results in GWAS: Top ten genes interacted with the CVRF score to modify AD risk, sorted by meta-analysis p valueFMNL2LOC401357AMMECR1LCFAP99SLC22A14PRG3PTPRFPLA2G4EACACBLINC00353

Paper: PMC9217776
